Gene lists read by software from the paper's tables and supplementary files (Rummagene). Names were converted to human gene symbols, whatever the organism studied; row order is not kept.

Genes (5): CD200, CD38, NCAM1, PTPRC, SDC1
Column: ZhongNanDaXueXueBaoYiXueBan-50-4-545.nxml-Table_1-Marker

Paper: PMC12329740
